Source: Rummagene, which extracts columns of genes from supplementary tables. Genes are given as human symbols even where the study used another organism, and not in the table's order.

Genes (8): EIF4ENIF1, IL23R, MSI2, MYH9, NOD2, ORAI1, RAB11FIP4, XRCC1
Column: v1.xml-Table_4-Gene

Paper: PMC3178841
